Paper: PMC11789639
Source: Rummagene, which extracts columns of genes from supplementary tables. Genes are given as human symbols even where the study used another organism, and not in the table's order.

Column: 20.nxml-Table_1-X-gene_family
Genes (17): AMELX DDX3X EIF1AX HSFX1 KDM5C KDM6A NLGN4X PRKX RBMX RPS4X SOX3 TBL1X TMSB4X TSPYL2 TXLNG USP9X ZFX

Column: 20.nxml-Table_1-Y-gene_family
Genes (15): AMELY DDX3Y EIF1AY HSFY1 KDM5D NLGN4Y RBMY1A1 RPS4Y1 SRY TBL1Y TMSB4Y TSPY1 USP9Y UTY ZFY

Column: Supplemental_Tables.xlsx-Supplemental_Table_S1-Table_S1_LOEUF_and_PCT_scores_for_X_homologs_of_X-Y_pair_genes
Genes (8): DDX3X KDM5C KDM6A NLGN4X PRKX TXLNG USP9X ZFX

Column: Supplemental_Tables.xlsx-Supplemental_Table_S2-Table_S2_Expression_breadth_values_for_X-Y_pair_genes
Genes (14): DDX3X DDX3Y KDM6A NLGN4X NLGN4Y PRKX TBL1X TBL1Y TXLNG USP9X USP9Y UTY ZFX ZFY

Column: Supplemental_Tables.xlsx-Supplemental_Table_S3-Unnamed_1
Genes (13): DDX3X DDX3Y EIF1AX EIF1AY KDM5C KDM5D KDM6A PRKX USP9X USP9Y UTY ZFX ZFY

Column: Supplemental_Tables.xlsx-Supplemental_Table_S11-Table_S11_Differentially_expressed_genes_DDX3X_knockdown
Genes (377): AAAS AADAT ABCC9 ABHD4 ABHD6 ACAP3 ACAT2 ADAMTS4 ADCY3 AGO2 AIMP1 AKAP19 AKT1 ALG13 ALG3 AMZ2 ANAPC5 ANKIB1 ANKS6 ANO8 ANXA4 AP1G1 AP3D1 ARCN1 ARFGAP3 ARL1 ARL3 ARNT ARSJ ATP5F1E ATP5IF1 ATP6V1E1 AVEN B3GNT9 B4GALT4 BAG1 BAG2 BBIP1 BLVRA BNIP3L BRI3BP BRPF3 BTBD6 C19orf12 CACNB3 CAMSAP1 CAT CBLN3 CCDC127 CCDC85C CCNH CD63 CD68 CDH10 CDK16 CDR2L CDYL2 CEP170B CERK CFAP20 CFAP20DC CHKA CHMP2A CKAP4 CLK3 CNOT8 COG1 COG6 COLGALT2 COPB2 COPZ1 CRABP2 CREB3L1 CREBRF CRMP1 CSNK1E CSRNP2 CTDSPL CTNNA1 CTNND1 CTSK CTTNBP2NL CYTH1 DAZAP1 DDX3X DDX51 DENND11 DGKD DGKQ DLG5 DMWD DNAJC3 DRAM1 DUSP7 DVL1 DYNLRB1 EDA2R EDF1 ENTR1 EPHB1 EPHB4 EPN1 EPRS1 ERLEC1 ERRFI1 ETFDH ETS1 ETS2 FAHD1 FAM114A1 FAM114A2 FAM219B FAM53B FARP1 FBXO17 FBXO3 FBXW2 FCF1 FDFT1 FHOD3 GABARAP GATAD2A GBF1 GFPT1 GHITM GIT1 GJA1 GOLPH3L GORASP2 GPSM1 GPX8 GSTM4 GTF2IRD1 GTF3A H2AC6 H2BC5 H4C14 H4C8 HIF1A HIRIP3 HIVEP3 HMBS HOXA9 HOXC6 HSBP1L1 HYOU1 IFFO2 IFNGR2 IMMT IQCE IRAK1 IRF2 ITPK1 ITPR3 ITPRID2 KCMF1 KCNK2 KDELR2 KHNYN KHSRP KIFC3 KIT KLHL12 KRTAP1-5 LDOC1 LMNA LNPEP LRRC2 LRRK1 LSM11 LTBP1 LYSET MAN2A1 MAN2A2 MAP3K3 MAPKAPK2 MARCKSL1 MAZ MCM3AP MFAP1 MFHAS1 MGST1 MGST3 MICALL1 MICU1 MINK1 MKRN1 MLEC MLLT6 MMP14 MOCOS MON1B MORF4L1 MORN2 MPV17 MRPL43 MTA1 MTMR12 MTMR4 MTRR MTX2 MYL12B MYPOP NAV2 NBDY NCK2 NCOR2 NEDD8 NFIC NLGN1 NPM3 NSD2 NSF NSMF NTPCR NUDT18 PABPC1L PAF1 PARP6 PCGF2 PCNT PDGFC PFN1 PHC1 PINX1 PKN1 PLCB3 PLCD3 PLCG1 PLEKHM2 PLEKHO1 PNO1 POFUT1 POGK POLR3E POM121 PPP1R26 PPP1R3C PPRC1 PRICKLE4 PRKAR2A PRKRA PRPH2 PRR13 PRRC1 PSD4 PSMC2 PSMD10 PTDSS1 PTGFR PTPN14 PTPRF PUM2 RAB3GAP1 RAB7B RAD51D RAPGEF1 RBFOX2 RBM7 RBMS2 RBPMS RFLNB RFNG RIT1 RNF111 RNF135 RNF166 RNF19B RPS27L RPS6KC1 RUBCN RUFY3 RUNX3 S100A10 SAMD1 SEC24D SEMA3C SENP2 SENP8 SERINC2 SERINC3 SETD3 SGMS2 SGPL1 SH3BGRL3 SHANK3 SHB SHC1 SLC22A15 SLC25A37 SLC25A43 SLC35B3 SLC41A2 SLC7A1 SLC9D1 SMIM14 SMPDL3A SMU1 SNUPN SOCS7 SOX12 SPAG7 SPG21 ST3GAL1 STARD10 STIMATE STRAP STX7 SUMO1 SUPT3H SYNE1 SYNRG SYT11 TAF10 TAPBP TBC1D1 TBC1D16 TCF20 TCF3 TCFL5 TEAD2 TICRR TIMM8A TMA7 TMED8 TMEM120B TMEM14A TMEM248 TMEM260 TMEM263 TMEM50A TNFRSF10D TOP1MT TRAFD1 TRIM8 TRMO TXN2 TXNDC11 UBA2 UBAC1 UBE2H UBE2V1 UFSP2 USP31 USP36 VPS52 VPS72 VSIG10 WASHC5 WBP2 WDR48 WIPF1 WNK4 ZBTB38 ZBTB42 ZC3H6 ZEB2 ZFP91 ZFTA ZFYVE27 ZFYVE9 ZKSCAN1 ZMYND19 ZNF202 ZNF274 ZNF318 ZNF496 ZNF558 ZNF592 ZNF597 ZNF618 ZNF703 ZNF710 ZNF74 ZNF768 ZSCAN26 ZZEF1

Column: Supplemental_Tables.xlsx-Supplemental_Table_S12-Table_S12_Genes_differentially_expressed_in_DDX3Y_knockdown
Genes (6): DDX3Y HERC4 POLR3G PPP1R21 SOCS6 TMEM154

Column: Supplemental_Tables.xlsx-Supplemental_Table_S13-Table_S13_Allelic_ratios_for_X_homologs_of_X-Y_pair_genes
Genes (7): DDX3X EIF1AX KDM6A PRKX RPS4X USP9X ZFX
